Paper: PMC3070783
Source: Rummagene, which extracts columns of genes from supplementary tables. Genes are given as human symbols even where the study used another organism, and not in the table's order.

Column: v1.xml-TABLE_1-Gene_Symbol
Genes (8): MTAP, ZNF668, USO1, DIS3, GALNT7, SEC23IP, G3BP2, CEP43
